Paper: PMC3093329
Gene lists read by software from the paper's tables and supplementary files (Rummagene). Names were converted to human gene symbols, whatever the organism studied; row order is not kept.

Column: 1791.nxml--Gene_ID
Caption: the proteasome, spliceosome, and nuclear proteins remained specific to FOXO1a localization (Figure 2C and **Table 1**)  Categorized list of genes when siRNA-silencing leads to nuclear localization of FOXOIaHAS1ISLRITGAVKRT82MFAP1MFAP2NLGN2NUDT3SONTLN1FSPAN9CDK1TTKKERAFACC3TNP2THUMPD2XAB2SNAT3CHMP2ACOPAGGA1SACM1LAGFG2TBC1D29AKR1CL1UCP5NUP205PSMA2PSMA3PSMA4PSMA5PSMB1PSMB2PSMC2PSMC4PSMC6PSMD12PSMD14PSMD2PSMD6PSMD7PSMD8UBCHSP90AA2RPL11AQRCWC22EFTUD2HNRNPCPOP1RBM8ASF3B2SF3B5SFRS3SMU1SNRNP200SNRPD2U2AF2USP39POLR2EPOLR2IKIAA0907KIAA1466
Genes (59): KHDC4, CWC22, SMU1, PSMA5, NUP205, PSMA3, CDK1, PSMA2, AQR, USP39, U2AF2, PSMD7, SNRPD2, NLGN2, SON, XAB2, ITGAV, NUDT3, AGFG2, MFAP2, MFAP1, PSMD6, PSMD8, SF3B2, PSMC4, PSMB2, EFTUD2, SF3B5, SNRNP200, POLR2E, PSMC2, PSMD2, COPA, CHMP2A, KERA, AKR1C8, POLR2I, TTK, SLC38A3, PSMC6, SLC25A14, THUMPD2, HAS1, PSMB1, TNP2, PSMD12, PSMD14, UBC, RBM8A, ISLR, TLN1, PSMA4, KRT82, GGA1, RPL11, SRSF3, SACM1L, HNRNPC, POP1

Column: E10-10-0854_mc-E10-10-0854-s04.xlsx-U2OSRevGFP-Unnamed_1
Caption: [Supplemental Materials]
Genes (197): ISY1, CKAP5, METTL1, SPANXA2, POLR2J, TTLL1, PSMA6, RPL10, HNRNPC, POLR2E, ME2, SMU1, CPLX1, STXBP5L, RPS6, SLC38A3, MLST8, ADNP2, U2AF1, PSMA4, DDAH1, FADS3, ACTRT1, GTPBP1, EEF1E1, PSMB3, ODF2, PAMR1, PRPH, PSMA5, ZNF117, PMF1, COPA, CLASRP, CASP8AP2, GGA1, POLR2F, KPNB1, ISCU, SIGLEC1, POP1, CPLANE2, ARHGAP20, ASIC4, KCTD17, RPS20, SACM1L, AKR1C8, DDX19B, HIBADH, NYNRIN, SARM1, RBBP9, KLK13, WDTC1, POU6F2, NEUROD6, PSMD1, AQR, HYAL4, PSMC5, NINJ2, NSF, PSMD6, CDK1, U2AF2, SLC25A14, FCGR2C, LRRN1, SUGP1, RAI14, CYBC1, MSL3, EFTUD2, CWC22, GCAT, TBC1D10B, TSPYL1, WDR48, QTRT1, PSMC2, USP39, SNRPD3, FAM111A, HEG1, SETD1B, SNRNP200, AGFG2, PSMB2, PSMD7, PSMD2, DNAJB2, SLC39A7, WWC1, OCEL1, SNRPD2, ACRBP, NLGN2, SPIDR, TLL2, PSMA7, RBM8A, MFAP2, TLN1, NDE1, ZFP69B, XAB2, C2CD3, NAE1, CCNE2, ANKS1A, MFAP1, SNU13, UPK3A, NUDT3, UBP1, SF3B5, RPS24, PRPF6, MON2, SF3B1, KRT82, EFHD2, EIF4G1, H2BC17, GRPEL1, EIF3A, SLC46A2, NONO, PSMC3, SON, SUSD5, CHTOP, IFT172, MYCBPAP, POMP, COL20A1, ZNF490, RTL10, SRSF3, DOC2B, RPS7, PSMB1, RPL15, POLR2I, SUGT1, ZDHHC17, ITGAV, NUP205, PSMD14, EBNA1BP2, NDUFB8, SF3B2, ABHD12, PSMD8, PSMD12, LILRA2, PSMA3, RPL11, ROS1, WASHC4, NNAT, SLC25A11, KHDC4, MYO5B, PSMA2, UBC, HAS1, TTK, TACC3, HNRNPH2, GRIP2, UBA52, KRT32, XPO1, RPL19, UBB, CHMP2A, TSPAN9, DOCK9, CACNB4, PSMC1, KERA, GCN1, EXOC3, PSMC6, TUBA1C, THUMPD2, RPL23A, ZNF528, TNP2, SAP130, PSMC4, ISLR, LAMA5, GPN1, NUP62
